Paper: PMC10026234
Source: Rummagene, which extracts columns of genes from supplementary tables. Genes are given as human symbols even where the study used another organism, and not in the table's order.

Column: 40815_2023_Article_1489.nxml--Output_variables
Caption: Tables **3**  Fuzzy set rules used in this study for patients that require high PEEPFiO2F10F9F8F7F6F5F4F3F2F1
Genes (8): F8, F5, F2, ATP5PF, F3, F9, F7, F10
